Paper: PMC5876427
Source: Rummagene, which extracts columns of genes from supplementary tables. Genes are given as human symbols even where the study used another organism, and not in the table's order.

Column: ol-15-05-6309.nxml--Symbol
Caption: nos. 4 and 6 (that received stem cell treatment) met these more stringent criteria (**Table V**)  Differentially expressed genes in pig nos. 4 and 6 (that received stem cell treatment) between the day 0 and 9, sorted by highest Log2FC value7SKRNaseP_nucMetazoa_SRPIL13RA2ARL5BAPOBGPATCH2LEPM2AIP1ABL2CH242-150C11.4ROD1UBN2CLOCKONECUT1MDM4TET3RAPH1LATS1SH3PXD2AELK4NFAT5CRLRGNAQ
Genes (19): EPM2AIP1, CALCRL, UBN2, ABL2, PTBP3, GPATCH2L, ONECUT1, MDM4, ARL5B, SH3PXD2A, NFAT5, APOB, ELK4, RAPH1, IL13RA2, CLOCK, GNAQ, TET3, LATS1
